Source: Rummagene, which extracts columns of genes from supplementary tables. Genes are given as human symbols even where the study used another organism, and not in the table's order.

Genes (12): CD28, IL2RB, SELL, B3GAT1, CX3CR1, IL7R, CD27, EOMES, LILRA5, CD44, KLRG1, CCR7
Column: CPR-57-e13705.nxml-TABLE_1-Unnamed_0

Paper: PMC11628752
